Source: Rummagene, which extracts columns of genes from supplementary tables. Genes are given as human symbols even where the study used another organism, and not in the table's order.

Genes (5): CREB1, EGR1, NAB1, NAB2, NR4A1
Column: 41467_2024_50524_MOESM1_ESM.pdf-2-Transcript

Genes (7): ATOX1, CREB1, EGR1, GAPDH, MT1X, NAB1, NAB2
Column: 41467_2024_50524_MOESM1_ESM.pdf-3-Transcript

Genes (74): AARSD1, ACY1, AP3S2, ARHGAP8, ASB3, BGLAP, BMI1, C18orf32, C8orf76, CD302, CDRT4, CHMP3, CMTM1, CORT, COX16, CSNK1E, EIF4EBP3, ERCC5, FNTB, FXYD2, GALNT4, GIMAP5, GNG10, GNMT, GPRASP2, GTF2A1L, HAUS3, HNRNPH2, IGF2, KCTD14, KLHL23, KLRK1, LUC7L2, MDP1, MEF2B, MOB4, MRPS24, MTHFS, MUSTN1, NBL1, NME2, NUDT3, P2RY11, PABPN1, PAK6, PALM2AKAP2, PAM16, PHF11, PLA2G4B, PTCD1, PTGDR, RAB43, RAB5IF, RBM4, RDH14, RFLNA, RWDD3, SAA4, SCHIP1, SCNM1, SGK3, SH3BGR, SOHLH2, STBD1, TAS2R14, TICAM2, TMEFF1, TNFSF13, TNNI3K, TRIM34, TTLL3, UBE2V1, WFDC6, ZNF177
Column: 41467_2024_50524_MOESM4_ESM.xlsx-2hr_10C_promoter_treated_vs_unt-Unnamed_13

Paper: PMC11322707
